Paper: PMC8328876
Source: Rummagene, which extracts columns of genes from supplementary tables. Genes are given as human symbols even where the study used another organism, and not in the table's order.

Column: v1.xml-Table_2-Motifs_in_COUP-TFII_ChIP-seq_peaksThese_transcription_factors_TF_are_expressed_in_the_mesonephros
Genes (8): ATF7 E2F1 E2F4 ELK4 ETS1 PKNOX1 RFX3 SPATA6
